Paper: PMC13433833 (part 2 of 2)
Gene lists read by software from the paper's tables and supplementary files (Rummagene). Names were converted to human gene symbols, whatever the organism studied; row order is not kept.

Column: CAM4-15-e72028-s004.xlsx-Sheet1-Union_of_interna_land_external_CRISPR_Screen_negative_screening_genes
Genes (2380): A1CF, A4GALT, A4GNT, AAAS, AANAT, ABCA6, ABCB6, ABCB7, ABCB8, ABCC10, ABCC12, ABCD4, ABCF2, ABHD15, ABHD17C, ABHD18, ABHD6, ABI1, ABRA, ABRACL, ABT1, ABTB2, ACADM, ACAT1, ACBD7, ACIN1, ACKR5, ACOT12, ACOX3, ACP3, ACSM2B, ACSM4, ACSS1, ACTA2, ACTL6B, ACTL7A, ACTN2, ACTR10, ACTR1A, ACTR3, ACTR3B, ADAMTS1, ADAP1, ADAP2, ADCY5, ADGRG3, ADGRG5, ADIRF, ADPRHL1, ADRA1B, ADRB1, AFAP1, AFMID, AFTPH, AGBL1, AGFG2, AGPS, AGRN, AGRP, AGXT2, AHCY, AHRR, AIM2, AK2, AK8, AKAP13, AKAP5, AKIP1, AKIRIN1, AKR1C2, AKT1S1, ALDH16A1, ALDH9A1, ALG11, ALG14, ALG8, ALKAL1, ALKAL2, ALKBH6, ALOX15B, ALPP, AMFR, AMH, AMIGO2, AMN, AMOTL1, AMY1A, AMY1B, ANAPC1, ANAPC11, ANAPC13, ANGPT1, ANGPTL3, ANKDD1A, ANKEF1, ANKH, ANKLE2, ANKRD1, ANKRD22, ANKRD24, ANKRD39, ANKRD52, ANKRD54, ANKRD65, ANO7, ANP32B, ANP32E, ANXA4, AP1S2, AP2M1, AP4B1, APOA1, APOA4, APOE, APOL1, APOLD1, AQP1, AQR, ARF4, ARFGEF1, ARFIP2, ARFRP1, ARHGAP29, ARHGAP35, ARHGAP40, ARHGAP42, ARHGEF12, ARHGEF15, ARHGEF17, ARHGEF19, ARHGEF37, ARHGEF5, ARID3C, ARID4A, ARL2, ARL5B, ARMCX5, ARPC5, ARRDC1, ARSL, ASB12, ASB18, ASCC3, ASIC4, ASPHD1, ASPSCR1, ASXL1, ATF3, ATF6, ATF7IP, ATG4D, ATL1, ATL3, ATP10B, ATP13A2, ATP1A1, ATP2A2, ATP2C1, ATP5F1A, ATP5F1B, ATP5MK, ATP6AP1, ATP6V0C, ATP6V0D1, ATP6V0D2, ATP6V1B2, ATP6V1E2, ATP6V1H, ATRN, ATXN2, AURKAIP1, AVP, AVPR1A, B2M, B3GALT1, B3GALT4, B3GAT2, B3GNT9, BAG2, BAG3, BAIAP2, BAIAP2L2, BAK1, BANF1, BANP, BAP1, BARX1, BASP1, BBLN, BBS1, BBS2, BCL2L1, BCL2L11, BCL6B, BCO2, BDH1, BDP1, BEND3, BET1, BHLHE41, BIN1, BIN2, BIRC6, BLVRA, BMP3, BMP8A, BORCS5, BPHL, BPI, BPIFA3, BPIFB3, BRD3, BRD9, BRF1, BRIP1, BRPF3, BRSK2, BTAF1, BTBD2, BTBD3, BTBD9, BTN3A1, BUB1B, BUB3, BUD23, C11orf21, C11orf68, C12orf57, C15orf40, C17orf67, C1QTNF4, C1orf105, C3AR1, C5, C6orf163, C6orf62, C7orf25, C8orf76, C9orf153, CA10, CA5A, CABP1, CABS1, CACNA1A, CACTIN, CADM2, CADPS2, CALB2, CALHM6, CALR3, CAMSAP2, CAMSAP3, CAPN7, CAPRIN1, CAPZA3, CAPZB, CARM1, CARTPT, CASKIN2, CASP1, CASP14, CASP6, CAV2, CAVIN3, CBL, CBR4, CBX2, CCAR2, CCDC107, CCDC138, CCDC141, CCDC158, CCDC179, CCDC24, CCDC69, CCDC85A, CCDC88C, CCDC9, CCER1, CCK, CCL1, CCL13, CCN5, CCNA2, CCNP, CCNT1, CCR7, CCSAP, CCT3, CD101, CD226, CD2AP, CD320, CD33, CD79A, CD96, CDA, CDC123, CDC14A, CDC14B, CDC20, CDC34, CDC40, CDC42, CDC42EP2, CDC42EP3, CDC50A, CDCA3, CDH12, CDH19, CDHR5, CDK10, CDK11A, CDK20, CDK5RAP2, CDK6, CDK9, CDKL4, CDKN1A, CDON, CDS2, CDYL2, CEBPD, CENPC, CENPE, CENPK, CENPM, CENPT, CEP120, CEP78, CERS1, CERS2, CES4A, CETN2, CFAP221, CFAP276, CFAP300, CFAP410, CFL1, CHAMP1, CHCHD4, CHCHD5, CHD8, CHORDC1, CHRNA10, CHRNE, CHST10, CHST12, CHST14, CHST3, CHST4, CHSY1, CIAO1, CIAPIN1, CIB1, CIC, CIDEA, CILP2, CIMAP3, CIP2A, CKAP5, CKS1B, CLCA2, CLCNKA, CLDN15, CLDN16, CLDN19, CLEC18A, CLEC18B, CLEC18C, CLEC19A, CLEC4D, CLN8, CLNK, CLNS1A, CLPX, CLSTN3, CLTB, CMC1, CMC2, CMPK1, CMSS1, CMTM2, CNGA2, CNGA3, CNIH4, CNNM2, CNOT3, CNPY4, CNR2, CNTF, CNTNAP1, CNTNAP2, CNTNAP3, CNTNAP5, COA3, COA5, COA6, COG1, COL24A1, COL4A3, COL5A3, COMMD1, COMP, COMTD1, COPA, COPB1, COPS5, COPZ1, COQ10A, COQ3, CORO1C, COX17, COX20, COX4I1, COX5B, COX6B2, COX6C, COX7C, COX8A, CPD, CPEB1, CPLX1, CPM, CPNE3, CPNE5, CPNE7, CPSF4, CPZ, CR1L, CRACD, CRAMP1, CRAT, CREB3L3, CREB5, CREG2, CRELD2, CRIP2, CRP, CRTC3, CRY2, CRYGA, CRYGB, CRYGC, CRYGD, CSAG1, CSHL1, CSPP1, CST11, CSTA, CSTF1, CTDP1, CTDSPL2, CTF1, CTNNA3, CTNNBL1, CTPS2, CTR9, CTRB2, CTSS, CTSW, CUEDC1, CUL4A, CUTA, CUZD1, CWC22, CWF19L1, CXXC4, CYB5R4, CYCS, CYP19A1, CYP26B1, CYP3A43, CYP46A1, CYP4F3, CYTH4, DACT1, DAPK3, DAPP1, DARS2, DAZAP1, DCAF10, DCAF4L2, DCST1, DCSTAMP, DCTN3, DCTPP1, DDB1, DDX10, DDX18, DDX3X, DDX5, DDX55, DDX56, DDX60L, DEFA5, DEFB115, DEFB123, DEFB126, DEFB128, DENND6A, DGCR6, DGCR6L, DGCR8, DGKQ, DHCR24, DHFR2, DHRS12, DHRS7B, DHX33, DHX34, DHX38, DHX9, DIO1, DIS3, DIS3L, DIS3L2, DKC1, DLL4, DLX1, DLX2, DLX4, DMPK, DNAAF2, DNAAF9, DNAH12, DNAJB12, DNAJB13, DNAJB4, DNAJC13, DNAJC16, DNAJC4, DNAJC9, DNAL1, DNLZ, DNM2, DNMT1, DNMT3B, DOCK4, DOCK8, DOLK, DONSON, DOT1L, DPEP1, DPF1, DPF3, DPH3, DPH7, DPM1, DPM2, DPPA2, DPYSL2, DPYSL4, DR1, DRD5, DSC3, DSN1, DSP, DTNB, DTWD2, DTX2, DTX3, DTX4, DUOX2, DUS2, DUS4L, DUSP29, DUT, DYNC1I1, DYNC2I2, DYNLRB1, DYNLT5, DYRK3, DZIP3, EAF1, EBF4, EBI3, EDAR, EDC3, EDIL3, EDNRA, EEF1A2, EEF2, EEFSEC, EEIG1, EFCAB7, EFEMP2, EFHB, EFNA4, EFNA5, EFNB1, EFR3A, EGFLAM, EGLN3, EGR3, EIF1AD, EIF1AX, EIF2B5, EIF3F, EIF4E1B, ELANE, ELF3, ELF5, ELMO3, ELMOD2, ELN, ELOVL6, ELP3, ELP4, ELP5, EMC10, EMC4, EMC6, EMC7, EMC9, EMID1, EMILIN3, EMP3, ENAM, ENDOU, ENG, ENGASE, ENKD1, ENO1, ENOX2, ENPP4, ENPP7, ENTREP3, EPCIP, EPHA2, EPHB2, EPHB3, EPHB4, EPHX1, ERCC2, ERCC6, EREG, ERH, ERICH6, ERMN, ERO1A, ESCO1, ESPL1, ESR1, ESRP1, ESRRA, ETF1, ETS2, EVA1B, EVC, EVPLL, EWSR1, EXOC3L1, EXOC4, EXOSC3, EXOSC4, EXOSC6, EXOSC7, EXT2, EYA1, F7, FADS1, FAM110A, FAM114A1, FAM131A, FAM151A, FAM161A, FAM162A, FAM163A, FAM163B, FAM169A, FAM170B, FAM171B, FAM174A, FAM174B, FAM199X, FAM20C, FAM221B, FAM227A, FAM241B, FAM25C, FAM47E, FAM76A, FAM76B, FAM89B, FAM8A1, FAM9A, FANCF, FANCI, FANCM, FARS2, FAT4, FAU, FBL, FBXL18, FBXL4, FBXO10, FBXO32, FBXO40, FBXO43, FBXW10B, FBXW7, FCF1, FCGR2A, FCGRT, FCN1, FCRL4, FECH, FEM1A, FERMT1, FES, FGB, FGF12, FGF13, FGF3, FGF8, FGL2, FH, FHIP2B, FICD, FKBP3, FKRP, FLI1, FLOT1, FLYWCH1, FNDC11, FNDC3B, FOLH1, FOXF1, FOXG1, FOXI1, FOXO4, FOXR1, FRA10AC1, FRG2B, FRMD6, FRRS1L, FST, FTHL17, FTL, FUBP3, FUCA1, FUT1, FUT3, FUT7, FUZ, FXR2, FZD4, FZD5, GABRE, GADD45G, GALE, GALNT8, GART, GBF1, GCC1, GCH1, GDA, GDAP1L1, GDF10, GDI1, GDPD5, GDPGP1, GEMIN8, GET1, GET3, GFRA2, GGPS1, GGT6, GGT7, GID8, GIPC2, GIPR, GJB7, GJC3, GLMP, GLRA1, GLYATL2, GMNN, GNAI3, GNB1, GNB1L, GNE, GNRH2, GOLM2, GON7, GOSR2, GP6, GPATCH8, GPC1, GPC4, GPR101, GPR15, GPR157, GPR161, GPR180, GPR25, GPR26, GPRIN3, GPSM2, GRAMD1C, GRB2, GRIA1, GRIA2, GRIA3, GRID1, GRIK1, GRIN2C, GRIN2D, GRIN3B, GRK6, GRPEL1, GRSF1, GSN, GSR, GSS, GTF2B, GTF2I, GTF3C3, GTPBP2, GTPBP4, GUK1, GUSB, H1-1, H2AC21, H2AX, H2BC17, H2BC18, H2BW2, H3C3, H4C1, H4C14, H4C15, HARS2, HASPIN, HAUS4, HAUS8, HBG1, HCAR1, HCRTR1, HDAC7, HDAC8, HDIP1, HEBP1, HECTD1, HELZ2, HEMK2, HERPUD2, HEY1, HGS, HIBADH, HINFP, HIP1R, HIRA, HIVEP2, HJURP, HK3, HLA-DRA, HMG20B, HMGCL, HMGN1, HNF1B, HNRNPCL1, HNRNPF, HNRNPU, HNRNPUL2, HOGA1, HOXC4, HOXD8, HPN, HPS1, HPS6, HRH2, HS6ST1, HS6ST2, HS6ST3, HSBP1, HSBP1L1, HSD17B8, HSD3B2, HSDL1, HSPA4, HSPA8, HSPA9, HSPB8, HSPB9, HSPE1-MOB4, HTATSF1, HYPK, IARS2, ID2, IFITM1, IFITM3, IFITM5, IFNA5, IFNL3, IFRD2, IGF1R, IGFL3, IGSF11, IGSF3, IGSF9, IKZF4, IL18RAP, IL1RAPL2, IL20RB, IL36G, ILF2, IMP3, ING1, INPPL1, INSIG1, INSYN1, INTS11, INTS12, INTS2, INTS4, INTS8, IPO13, IPO9, IQGAP1, IRAK2, IRF2BP1, IRGC, IRS1, IRS2, ISCA1, ISCA2, ISCU, ISY1, ISY1-RAB43, ITGB4, ITGBL1, ITM2B, ITPRIP, ITPRIPL1, IYD, IZUMO1R, JAK2, JCAD, JMJD7, JMJD7-PLA2G4B, JPH4, KAT8, KATNBL1, KAZALD1, KBTBD2, KCNA6, KCNAB3, KCND1, KCNE4, KCNH4, KCNJ3, KCNK12, KCNK16, KCNK7, KCNK9, KCNN1, KCTD10, KCTD21, KDM7A, KDSR, KEAP1, KIAA0319L, KIAA0408, KIF14, KIF26A, KIN, KIT, KLB, KLC1, KLF17, KLF2, KLHDC3, KLHL17, KLHL2, KLHL38, KLHL40, KLRC4, KMT2A, KMT2D, KRABD1, KRCC1, KRT1, KRT14, KRT72, KRT76, KRT77, KRT83, KRTAP10-10, KRTAP10-9, KRTAP13-1, KRTAP19-8, KRTAP21-1, KRTAP21-2, KRTAP9-7, L1TD1, LAGE3, LAMP1, LAMP3, LAMTOR1, LAMTOR3, LAMTOR4, LARGE2, LARS1, LCE1A, LCE1D, LCE1E, LCMT2, LDHB, LEMD2, LEP, LETM1, LGI4, LGR6, LHFPL2, LHFPL4, LHFPL6, LHX6, LIMCH1, LIMK1, LIN28A, LIN37, LINGO1, LIPE, LIPG, LIPT1, LLGL1, LLGL2, LMLN, LMNTD1, LMO1, LMTK1, LONP1, LRIT2, LRP5, LRPPRC, LRR1, LRRC14B, LRRC20, LRRC23, LRRC30, LRRC38, LRRC47, LRRC57, LRRC66, LRRK2, LRRTM1, LSAMP, LSM12, LSM4, LSM7, LSS, LTAP1, LTBP3, LTO1, LTV1, LXN, LYG1, LYPD2, LYPD6B, LYPLA1, LYSET, MAB21L2, MACF1, MAD2L1, MAF1, MAGEB10, MAGEB18, MAGEB3, MAK16, MALSU1, MAMDC4, MAN2C1, MAP1B, MAP2K1, MAP2K2, MAP2K4, MAP4K1, MAP4K5, MAP6, MAPK1, MAPK13, MAPK4, MAPK8IP1, MAPRE1, MARK4, MARS2, MAST1, MASTL, MAT2A, MATN1, MBLAC1, MBNL1, MBOAT4, MBOAT7, MBTD1, MCAT, MCM4, MCMBP, MCRIP1, MCRS1, MDM4, MDP1, MEAK7, MED10, MED30, MED8, MEDAG, MEF2B, MEN1, MEPCE, MERTK, MESD, METRNL, METTL21A, METTL21C, METTL26, MFGE8, MFN2, MFNG, MGAT4A, MIA, MICOS13, MIER3, MIF4GD, MIS18A, MITD1, MLC1, MLF2, MLH3, MLLT1, MLXIP, MMACHC, MMP10, MMP19, MMP2, MMP7, MMRN2, MN1, MNAT1, MOBP, MOCS3, MOGAT2, MON2, MORC1, MOSMO, MPO, MPP1, MPP3, MR1, MRAP, MRC2, MRGBP, MRM1, MRPL13, MRPL14, MRPL19, MRPL2, MRPL20, MRPL21, MRPL24, MRPL33, MRPL42, MRPL43, MRPL44, MRPL45, MRPL46, MRPL47, MRPL48, MRPL50, MRPS10, MRPS11, MRPS18A, MRPS18B, MRPS18C, MRPS2, MRPS24, MRPS9, MS4A2, MS4A4A, MS4A8, MSI1, MSI2, MSMB, MSTO1, MSX2, MT1M, MTA1, MTCH2, MTG2, MTHFR, MTMR4, MTO1, MTPAP, MTR, MTRF1, MTRFR, MTRR, MTX3, MUC12, MUCL3, MYBL2, MYBPC3, MYCBPAP, MYCL, MYH7B, MYL12B, MYL5, MYO3A, MYOG, MYSM1, MYT1, NAA25, NAA30, NAA50, NACC2, NAE1, NAF1, NAGA, NASP, NBR1, NCAPG, NCBP1, NCLN, NCSTN, NDNF, NDRG3, NDUFA5, NDUFA6, NDUFA9, NDUFAB1, NDUFB10, NDUFB6, NDUFS2, NDUFS7, NEFH, NELFB, NET1, NEU2, NEURL1, NEUROD1, NEXN, NF2, NFATC4, NFU1, NHLH2, NHLRC3, NHS, NKX2-1, NKX2-2, NLGN1, NLRP10, NLRP2, NLRP3, NMB, NMBR, NMD3, NMNAT1, NMNAT3, NOD1, NODAL, NOG, NOL11, NOL3, NOL4, NOM1, NOP14, NOP2, NOP56, NPBWR2, NPEPL1, NPIPB5, NPLOC4, NPPC, NPR1, NPSR1, NQO2, NR4A1, NRARP, NRBP2, NREP, NRM, NRN1, NRROS, NSA2, NSDHL, NSF, NSMCE3, NSMCE4A, NSMF, NTS, NUDCD3, NUDT22, NUDT4, NUP188, NUP214, NUP50, NUP58, NUP62CL, NUP85, NUTF2, NXF1, NXT1, OAZ1, OAZ2, OAZ3, OBSCN, ODAD3, ODAPH, OGFOD2, OGFR, OIP5, OIT3, OLFM1, OLFM2, OLFM4, OLFML2A, ONECUT3, OPALIN, OPRK1, OPTC, OR10A7, OR10G6, OR10G7, OR10H1, OR10H2, OR10J1, OR13J1, OR1D5, OR2A14, OR2G6, OR2L2, OR2M2, OR2T10, OR2T11, OR2Z1, OR4A5, OR4D10, OR51B2, OR52B6, OR52H1, OR52I2, OR52K1, OR52L1, OR5AP2, OR5D13, OR6J1, OR6S1, OR7G1, OR8B3, OR8D4, OR8G5, OSBPL11, OSBPL3, OSCAR, OSER1, OSTC, OSTF1, OTOP1, OTUD3, OTUD5, OTUD6B, OXLD1, OXNAD1, P2RX1, P2RX7, PABPC1L, PABPN1, PADI3, PAFAH1B1, PAFAH1B2, PAFAH1B3, PAH, PAICS, PAK2, PALM2AKAP2, PANX1, PAPLN, PAPPA2, PAQR6, PARG, PARL, PARP3, PARVG, PAXIP1, PBRM1, PC, PCBP1, PCDH10, PCDH19, PCDHGA1, PCDHGA6, PCDHGC3, PCMTD2, PCNA, PCNT, PCOLCE2, PCSK4, PDAP1, PDCD1, PDCD11, PDCD2, PDCD6IP, PDE4C, PDE6D, PDGFA, PDIA6, PDLIM7, PDP2, PDXK, PDZD4, PDZRN4, PEAK1, PEAR1, PELI3, PES1, PET117, PEX11A, PEX11B, PEX11G, PEX16, PFDN6, PFKFB4, PGA3, PGA4, PGA5, PGD, PGK1, PGLS, PGLYRP1, PGLYRP4, PGP, PGS1, PHF12, PHF20, PHGR1, PHOX2B, PHTF1, PI4K2A, PI4KB, PIAS3, PIAS4, PIGF, PIGV, PIH1D1, PIK3IP1, PIK3R3, PILRB, PIP5K1A, PITPNM1, PKMYT1, PKN3, PLA2G4E, PLAC1, PLAG1, PLAGL1, PLB1, PLCG1, PLCZ1, PLD5, PLD6, PLEC, PLEK2, PLEKHG2, PLEKHH3, PLEKHM1, PLEKHM3, PLK4, PLPP2, PLPP6, PLPP7, PLS1, PLXNA3, PMFBP1, PMVK, PNCK, PNMA5, PNN, PNPT1, POLE, POLR1A, POLR1B, POLR1G, POLR1H, POLR2A, POLR2B, POLR2D, POLR2G, POLR2H, POLR3A, POLR3D, POM121, PON3, POP5, POPDC3, POT1, POU2AF3, POU2F2, POU5F1B, POU5F2, PPARGC1B, PPDPF, PPFIA3, PPM1L, PPM1M, PPOX, PPP1CB, PPP1R13B, PPP1R2, PPP1R3C, PPP1R3D, PPP1R8, PPP2R2A, PPP2R3C, PPP2R5B, PPP2R5D, PPP3R1, PPP3R2, PPP4R3B, PRADC1, PRAMEF20, PRDX5, PRELID1, PRELID3B, PRG3, PRKAG2, PRKAR1A, PRKD2, PRKG2, PRKRA, PRKX, PRMT2IP, PRMT5, PROM1, PROSER3, PRPF19, PRPF38B, PRPF4, PRR11, PRR12, PRR32, PRR5, PRRG3, PRRX2, PRSS12, PRSS21, PRSS23, PRSS27, PRSS56, PRSS57, PRSS58, PRUNE1, PSAPL1, PSCA, PSIP1, PSMA1, PSMA5, PSMA8, PSMB2, PSMB3, PSMC4, PSMD10, PSMD11, PSMD2, PSMD3, PSMD4, PSMD6, PSMD8, PSME4, PSMG1, PSMG2, PSMG4, PSORS1C2, PSTK, PTCD3, PTCHD1, PTGDR, PTGDS, PTGIR, PTGS2, PTHLH, PTK7, PTPN23, PTPRN, PUF60, PWP2, PWWP2A, PWWP2B, PYM1, PYURF, QPCT, QRICH1, QRSL1, RAB11A, RAB15, RAB1A, RAB27B, RAB32, RAB39B, RAB3GAP2, RAB43, RAB5B, RAB9B, RABGGTA, RABIF, RABL2B, RABL3, RAD51, RAD54B, RAD9B, RADIL, RAG2, RALBP1, RANBP6, RAP1GAP, RARS1, RASAL3, RASD1, RASD2, RASEF, RASGEF1C, RASL11A, RASSF3, RBAK-RBAKDN, RBBP5, RBFOX2, RBM15, RBM15B, RBM22, RBM25, RBM26, RBM42, RBM48, RBMX, RC3H2, RCC1, RCC1L, RCN1, RDH11, RDH13, RDH16, REEP1, RELA, RELT, REM1, REN, RESP18, RETSAT, REXO2, RFC2, RFC5, RFFL, RGL2, RGS16, RGS20, RGSL1, RHCE, RHOJ, RHOQ, RIC8A, RIMBP3B, RIMBP3C, RIOK1, RIOK2, RIPK2, RIPK4, RMC1, RMDN2, RMND5A, RMP24, RMP64, RNASE2, RNASE6, RNASE9, RNF114, RNF13, RNF133, RNF135, RNF14, RNF145, RNF167, RNF220, RNF224, RNF4, RNF44, RNF7, RNFT2, RNMT, RNPC3, ROS1, RPA1, RPGRIP1, RPL10A, RPL11, RPL13, RPL18A, RPL19, RPL3, RPL34, RPL35, RPL8, RPLP0, RPN1, RPP21, RPP25, RPP30, RPP40, RPRD1A, RPS15A, RPS2, RPS23, RPS29, RPS6, RPS6KA1, RPSA, RPTOR, RRAGC, RRM1, RRP1, RRP12, RSKR, RSL1D1, RSRC1, RTCB, RTEL1, RTL10, RTL4, RTL9, RTN4R, RTN4RL1, RUMY1, RUMY4, RUNX2, RUVBL1, RUVBL2, RXYLT1, S100A14, S100A4, S100A9, S100B, S100P, S1PR3, SACK1B, SAMD11, SAMD4A, SAMD5, SAMD9, SAMHD1, SAMM50, SAP130, SAR1B, SARNP, SART3, SBDS, SBF2, SCAI, SCAMP5, SCAND1, SCARA5, SCFD1, SCG2, SCG5, SCGB1C1, SCGB1D2, SCIMP, SCN11A, SCN2B, SCN4A, SCN4B, SCO2, SCP2, SCPEP1, SCRN1, SDC4, SDCBP, SDS, SEC13, SEC14L2, SEC14L4, SEC23IP, SEC24D, SELENBP1, SELENOW, SEMA6B, SENP5, SEPHS2, SEPSECS, SERINC2, SERPINA10, SERPINA5, SESN1, SESN2, SETD1A, SETD1B, SETD7, SEZ6, SF3A2, SF3B1, SF3B3, SF3B4, SFR1, SFRP4, SFXN2, SFXN4, SGIP1, SGK2, SGO2, SH3PXD2B, SH3RF2, SHF, SHISA5, SHISA7, SHKBP1, SHLD2, SHOC1, SHROOM1, SIDT2, SIGLEC5, SIM2, SIX2, SIX3, SKIC8, SLAIN2, SLC10A1, SLC10A4, SLC13A5, SLC1A1, SLC1A2, SLC22A2, SLC22A24, SLC22A6, SLC25A19, SLC25A21, SLC25A25, SLC25A3, SLC25A46, SLC26A1, SLC26A11, SLC27A1, SLC29A2, SLC2A1, SLC30A8, SLC34A1, SLC35B1, SLC35F2, SLC35F4, SLC36A2, SLC36A3, SLC36A4, SLC44A2, SLC46A2, SLC47A2, SLC4A3, SLC4A9, SLC52A2, SLC5A12, SLC5A3, SLC5A6, SLC60A2, SLC67A1, SLC6A12, SLC6A17, SLC7A11, SLC7A13, SLC7A14, SLC7A8, SLC9A3, SLC9B1, SLCO1B3, SLIT1, SLITRK1, SLITRK3, SLITRK5, SLMAP, SMAD2, SMAD6, SMARCA4, SMARCD2, SMC1A, SMC3, SMC4, SMCHD1, SMDT1, SMG5, SMIM11, SMIM13, SMIM15, SMPD1, SMPD3, SMPX, SMTN, SMU1, SNAI3, SNED1, SNORC, SNRNP200, SNRPD1, SNTB2, SNX17, SNX2, SNX30, SOCS5, SOD2, SORCS1, SOX14, SOX15, SOX2, SOX4, SOX7, SP140, SPACA7, SPAG11A, SPAG16, SPAG17, SPAG6, SPAG9, SPANXB1, SPATA13, SPATA20, SPATA31D1, SPATA6L, SPC24, SPCS2, SPDL1, SPDYE1, SPDYE3, SPDYE4, SPI1, SPINT1, SPMAP2L, SPMIP9, SPNS3, SPPL3, SPSB2, SPTSSA, SRD5A1, SRD5A3, SRGN, SRI, SRL, SRP14, SRP54, SRPX, SRSF11, SRSF3, SRSF7, SS18L2, SSBP1, SSNA1, SSR2, SSR3, SSX5, ST7L, ST8SIA4, STAT1, STAT5A, STAT6, STEEP1, STIL, STIP1, STK3, STK38, STOML1, STRA8, STRN, STUB1, STX4, SUCLG1, SUDS3, SUGT1, SULF2, SUPT3H, SURF1, SV2A, SVOPL, SYBU, SYMPK, SYNDIG1L, SYNGR3, SYS1, SYT15, SYT5, SYT8, SZRD1, SZT2, TAB3, TACC3, TADA2A, TADA3, TAF1A, TAF1B, TAF5, TAF6, TAF6L, TAGLN2, TALDO1, TAOK1, TAOK3, TARBP2, TARS2, TAS1R3, TAS2R41, TAS2R5, TASOR, TAT, TBC1D10A, TBC1D19, TBC1D22A, TBC1D23, TBC1D31, TBC1D8, TBC1D9B, TBL3, TBP, TBX10, TCN2, TCP1, TDP1, TDRD7, TDRP, TEN1, TEP1, TES, TESC, TESK1, TET3, TEX10, TEX14, TEX264, TEX55, TFAP4, TFB2M, TFG, TFR2, TGFB2, TGM2, THAP12, THAP5, THBD, THEM5, THG1L, THNSL2, THOC2, THOC3, THOC7, THRA, THRSP, TIAL1, TIMELESS, TIMM21, TIMM23, TIMM29, TIMM9, TIMMDC1, TIMP4, TIPRL, TJP2, TJP3, TKT, TKTL1, TKTL2, TLE4, TLN1, TLX3, TMBIM1, TMCC2, TMCO6, TMED3, TMED5, TMEM106A, TMEM11, TMEM115, TMEM121, TMEM131L, TMEM150A, TMEM150B, TMEM151A, TMEM167B, TMEM170B, TMEM177, TMEM196, TMEM208, TMEM209, TMEM232, TMEM243, TMEM254, TMEM255B, TMEM31, TMEM38A, TMEM41A, TMEM50B, TMEM61, TMEM63C, TMEM74B, TMEM81, TMEM98, TMOD1, TMPRSS3, TMPRSS5, TMX1, TMX2, TNFAIP2, TNFRSF17, TNFSF13B, TNNC2, TNNI1, TNNI3K, TNNT2, TNP2, TNPO1, TNPO2, TOB2, TOE1, TOLLIP, TOM1, TOMM20, TOP2A, TOR1AIP2, TOR2A, TP53, TP53TG5, TPD52L1, TPH1, TPI1, TPK1, TPPP, TPSAB1, TPST1, TRABD2B, TRADD, TRAIP, TRAPPC1, TRAPPC11, TRAPPC4, TRARG1, TRDN, TRIAP1, TRIB3, TRIM23, TRIM24, TRIM25, TRIM40, TRIM44, TRIM58, TRIM6, TRIM64C, TRIM68, TRIM7, TRIM8, TRMT1, TRMT112, TRMT2A, TRMT9B, TRPA1, TRPM4, TRPM6, TRPS1, TRRAP, TRUB1, TSC1, TSC2, TSEN2, TSHB, TSKS, TSLIG1, TSLIG2, TSNARE1, TSPAN19, TSR1, TSR2, TTC14, TTC39B, TTC7A, TTI2, TTLL11, TUBA1A, TUBB4A, TUSC2, TWSG1, TXN2, TXNDC12, TXNDC17, TXNL4A, TXNL4B, TXNRD3, TYRO3, TYRP1, TYSND1, U2SURP, UACA, UBA1, UBA3, UBA52, UBA7, UBD, UBE2D1, UBE2D2, UBE2D3, UBE2D4, UBE2E2, UBE2G1, UBE2M, UBE4B, UBQLN2, UBTD1, UBXN11, UBXN2A, UBXN7, UCP3, UFL1, UGGT1, UGT2B17, UNC13C, UNG, UPF3A, UPK3BL1, UPP1, UQCR10, UQCRB, UQCRFS1, URB1, UROD, USB1, USP19, USP21, USP27X, USP30, USP32, USP39, UTP14A, UTP15, UTP25, UVRAG, UXS1, VAC14, VAMP2, VCP, VCPKMT, VDAC1, VEPH1, VEZT, VHL, VIM, VIRMA, VMA21, VMAC, VOPP1, VPS13C, VPS13D, VPS18, VPS28, VPS33A, VPS36, VPS51, VPS54, VPS8, VSIG4, VSTM2L, VTA1, VWA3A, VWA5B2, VWF, WARS2, WDR26, WDR33, WDR36, WDR43, WDR53, WDR74, WDR75, WDR76, WDR82, WDR83OS, WHR1, WHRN, WIF1, WNT11, WNT16, WRAP73, WSB1, WT1, XAGE3, XBP1, XCR1, XKR7, XKR8, XPO5, XPOT, XYLT2, YBX1, YDJC, YEATS4, YIPF6, YJU2B, YKT6, YLPM1, ZBBX, ZBED11, ZBED3, ZBTB1, ZBTB14, ZBTB25, ZBTB37, ZBTB38, ZBTB39, ZBTB46, ZC3H11A, ZCCHC18, ZCCHC9, ZCRB1, ZEB1, ZFAND3, ZFAND6, ZFP14, ZFP41, ZFR2, ZFX, ZFYVE1, ZFYVE27, ZFYVE9, ZGRF1, ZIC4, ZMIZ1, ZMYND10, ZNF107, ZNF135, ZNF141, ZNF174, ZNF184, ZNF217, ZNF239, ZNF25, ZNF263, ZNF281, ZNF292, ZNF304, ZNF337, ZNF347, ZNF367, ZNF395, ZNF396, ZNF407, ZNF419, ZNF438, ZNF468, ZNF483, ZNF496, ZNF512B, ZNF516, ZNF536, ZNF555, ZNF560, ZNF597, ZNF598, ZNF609, ZNF610, ZNF627, ZNF648, ZNF655, ZNF679, ZNF687, ZNF688, ZNF691, ZNF705B, ZNF735, ZNF770, ZNF771, ZNF844, ZNF860, ZNHIT1, ZNRD2, ZNRF1, ZP1, ZP4, ZSCAN10, ZSCAN29, ZSCAN9, ZSWIM3, ZW10
